Paper: PMC7885587
Source: Rummagene, which extracts columns of genes from supplementary tables. Genes are given as human symbols even where the study used another organism, and not in the table's order.

Column: 40709_2021_Article_136.nxml--Gene_ID; 40709_2021_Article_136.nxml--Gene_symbol
Caption: was done to better understand the disease etiology. The publicly available database CTD identified 6**5**  Drug targets of identified differentially expressed genesPDZK1ID4RHEBSLPIAKR1C2NCOA1NCOA2NCOA3NCOA4NCOA5PLAURANXA1
Genes (8): AKR1C2, ANXA1, ID4, NCOA1, PDZK1, PLAUR, RHEB, SLPI

Column: 40709_2021_Article_136.nxml--Gene
Genes (12): AKR1C2, ANXA1, ID4, NCOA1, NCOA2, NCOA3, NCOA4, NCOA5, PDZK1, PLAUR, RHEB, SLPI

Column: 40709_2021_136_MOESM3_ESM.xlsx-Sheet1-Unnamed_1
Caption: further shortlisted to eight common genes as potential biomarkers for breast cancer (Additional file **3**)  Additional file 3: Table S3. Preliminary investigation of common and related differentially expressed genes of each microarray dataset
Genes (18): AKR1C2, ANXA1, ARL3, ELOVL2, GPAM, ID4, INSIG1, MAFB, MAGEB2, NCOA1, NEFL, PDZK1, PLAUR, PPM1K, RHEB, SERPINB6, SLPI, SNRNP27
